Paper: PMC5342040 (part 4 of 6)
Source: Rummagene, which extracts columns of genes from supplementary tables. Genes are given as human symbols even where the study used another organism, and not in the table's order.

Column: oncotarget-07-74120-s005.xlsx-Sheet1-Unnamed_23; oncotarget-07-74120-s006.xlsx-Sheet1-22_1; oncotarget-07-74120-s006.xlsx-Stage-Specific-22_1
Caption: 4 modules were significant to morula/blastocyst (Figure 2B, Supplementary Figure S1 and Supplementary Table S3-**S4**)
Genes (60): HAGH, FLNC, RFC2, RAD54B, SLC16A13, STX2, INTS13, AVEN, FIG4, TCEAL4, FAP, CNN2, RABGGTB, ACO1, GJA1, FGR, NXN, MBOAT1, CDK12, MEIS2, MAP2K3, LRRC8E, GLDC, EPB41L3, FGGY, DHX34, RAP1GDS1, OCEL1, MEX3C, TSN, AKR1A1, PPL, FNBP4, FAIM, BPNT1, SCAND1, E4F1, DMAC2L, AOC2, EPB41L4A, KDSR, PPP2R2B, NAGPA, FBXO3, ABCC4, RFC4, COPB2, IRF9, COX20, ZNF746, NFE2L2, RWDD2B, COL11A2, SF3A2, GPHN, POLRMT, TIAL1, ZC2HC1B, HJURP, TCIRG1

Column: oncotarget-07-74120-s005.xlsx-Sheet1-Unnamed_24; oncotarget-07-74120-s006.xlsx-Sheet1-23_1; oncotarget-07-74120-s006.xlsx-Stage-Specific-Unnamed_17
Caption: 4 modules were significant to morula/blastocyst (Figure 2B, Supplementary Figure S1 and Supplementary Table S3-**S4**)
Genes (57): DNAJC8, CPEB2, USF1, SAR1B, EXT1, BMPR2, MRPL37, ARHGAP27, HDLBP, ARID1B, BORCS5, SLC4A7, MED13, OAZ1, CCSER2, AKT1S1, WIPF2, TTC1, RNF216, RAB5B, RAPGEF3, PYGM, MYO1C, GTF2E2, SLC15A1, CCNT2, GOSR1, CREB1, CDC25C, KIF1C, CBX8, RNF20, AEBP1, TAF1B, UBA5, CCNH, CST3, IFT22, NIF3L1, TSPAN33, CHRNE, TAP1, DGKD, ZNF304, THOC1, KIF5B, LMAN2L, GDAP2, CNNM3, NAPEPLD, DDX20, AKAP1, TRAPPC11, INTS4, PIGN, EHMT1, RPA2

Column: oncotarget-07-74120-s005.xlsx-Sheet1-Unnamed_26; oncotarget-07-74120-s006.xlsx-Sheet1-24_1
Caption: 4 modules were significant to morula/blastocyst (Figure 2B, Supplementary Figure S1 and Supplementary Table S3-**S4**)
Genes (44): IBTK, RNF168, SECISBP2, BSPRY, OSBPL2, HDGF, UBE2C, CTTNBP2NL, VIPAS39, MCOLN2, WASHC1, NPDC1, NOL6, ZNF667, AP1M2, PSAT1, IDO2, NAGK, SUB1, COX11, CDC23, GLOD4, SIK3, LRRC45, C2CD3, BICDL2, TAF7, VPS33A, NUDT16, CSNK2A2, THEM4, GGT5, EPRS1, PDE4C, CIBAR1, METRNL, WDR45B, TPP2, HK1, GATB, TBC1D9B, TFG, COMMD8, MEAK7

Column: oncotarget-07-74120-s005.xlsx-Sheet1-Unnamed_27; oncotarget-07-74120-s006.xlsx-Sheet1-25_1; oncotarget-07-74120-s006.xlsx-Stage-Specific-Unnamed_25
Caption: 4 modules were significant to morula/blastocyst (Figure 2B, Supplementary Figure S1 and Supplementary Table S3-**S4**)
Genes (44): DDB1, RNF139, MRPS28, FAM120A, PPM1G, ELP2, PIGV, ENTPD4, ZNF263, MRPL44, PAN3, CWC15, METTL16, SF3B1, ZNF830, PELO, SNUPN, UBE2J2, LMAN2, OGFOD1, NUDCD2, FOXK2, ZSWIM7, UROC1, UBE4B, MRM3, METTL18, DIMT1, CRTC1, DEXI, MOK, PPAN, LSM10, ABR, BRPF1, RBM34, NT5DC1, POLE3, MGRN1, PAN2, USP10, CDC42BPG, ZNF134, EAF1

Column: oncotarget-07-74120-s005.xlsx-Sheet1-Unnamed_28; oncotarget-07-74120-s006.xlsx-Sheet1-26_1; oncotarget-07-74120-s006.xlsx-Stage-Specific-Unnamed_7
Caption: 4 modules were significant to morula/blastocyst (Figure 2B, Supplementary Figure S1 and Supplementary Table S3-**S4**)
Genes (40): MAPK8, SLC3A2, CYP20A1, KIAA1549, KIFC1, GCN1, BPI, SLC52A2, USP22, ALPK2, DIAPH1, DUSP12, DCAF17, KRTAP3-1, NCOA1, ZNF154, CDC42BPB, TMEM209, ANAPC4, SERPINB1, NUP214, CADM3, TM9SF1, CDO1, USF2, TMX3, CANT1, CTTN, ANKLE2, TMEM9B, YME1L1, FEM1B, WASHC4, GOLM2, WARS2, PARP11, STT3B, RAP2B, CDC45, RNF130

Column: oncotarget-07-74120-s005.xlsx-Sheet1-Unnamed_29; oncotarget-07-74120-s006.xlsx-Sheet1-27_1; oncotarget-07-74120-s006.xlsx-Stage-Specific-Unnamed_13
Caption: 4 modules were significant to morula/blastocyst (Figure 2B, Supplementary Figure S1 and Supplementary Table S3-**S4**)
Genes (31): CEP41, TTC19, M6PR, YTHDF3, FLOT1, AFTPH, LSR, BCL6B, EHD4, APH1A, SERF2, UNKL, FAM50A, HSPBP1, IST1, B3GNT3, SGPL1, TMEM168, KLHDC10, PSMD1, MCM3, ATOSA, BBOX1, PDE6H, COPS9, VDAC3, NUB1, PRPF4, REEP4, RILPL1, LYRM9

Column: oncotarget-07-74120-s005.xlsx-Sheet1-Unnamed_30; oncotarget-07-74120-s006.xlsx-Sheet1-28_1; oncotarget-07-74120-s006.xlsx-Stage-Specific-Unnamed_11
Caption: 4 modules were significant to morula/blastocyst (Figure 2B, Supplementary Figure S1 and Supplementary Table S3-**S4**)
Genes (35): TBC1D20, GDI2, RFC3, PFDN1, OSGEPL1, ANGPT2, POT1, PABPN1, APOO, EDEM3, AHCTF1, TOMM70, DHX40, CPSF2, STX18, COPS4, POLR3C, FNTA, ZDHHC7, ZNF236, SMARCAL1, MRPL39, FASTKD3, RALBP1, CBS, LARP7, MAPDA, PHC1, WDFY3, EPS15L1, EMC8, MED27, ATP13A3, SLC17A2, PGS1

Column: oncotarget-07-74120-s005.xlsx-Sheet1-Unnamed_31; oncotarget-07-74120-s006.xlsx-Sheet1-29_1; oncotarget-07-74120-s006.xlsx-Stage-Specific-Blastocyst_1
Caption: 4 modules were significant to morula/blastocyst (Figure 2B, Supplementary Figure S1 and Supplementary Table S3-**S4**)
Genes (24): PEBP4, AIG1, ASAP2, PKP1, ALS2CL, TRAF5, KCNMB1, TFPI2, TSC22D3, QSOX1, RNF183, KCTD14, TPBG, TRIM8, LRATD1, CYB561, PNPLA2, TPO, SFTA2, NAPRT, AQP5, FOSB, S100G, GSTT1

Column: oncotarget-07-74120-s005.xlsx-Sheet1-Unnamed_32; oncotarget-07-74120-s006.xlsx-Sheet1-30_1; oncotarget-07-74120-s006.xlsx-Stage-Specific-Unnamed_35
Caption: 4 modules were significant to morula/blastocyst (Figure 2B, Supplementary Figure S1 and Supplementary Table S3-**S4**)
Genes (30): GOLGA2, TRIM32, ATF5, NELFCD, PIK3R4, PPT2, PCBP2, BOD1L1, LGR4, ZIC2, TAF15, MEMO1, NIPAL2, CENPA, NUMA1, PEX14, CCT2, TMEM167A, DYRK1A, FICD, ATAD2B, EIF2S2, TCFL5, ZNF606, METAP1D, RAPGEF6, CCDC117, SLC25A11, AK4, ZNF318

Column: oncotarget-07-74120-s005.xlsx-Sheet1-Unnamed_33; oncotarget-07-74120-s006.xlsx-Sheet1-31_1
Caption: 4 modules were significant to morula/blastocyst (Figure 2B, Supplementary Figure S1 and Supplementary Table S3-**S4**)
Genes (31): EXOC3, BUD31, UBXN6, THOP1, EIF2B4, TSC2, MRPS9, MAP2K4, ATXN7L1, RARRES2, ALG8, PDSS1, DKC1, PSEN1, KNOP1, ACAA2, STXBP6, GEM, TTLL3, CISD2, SGF29, MRRF, FGF2, ZNF45, MYCBP, CCDC88C, ZNF692, ACP1, YJU2B, SAP18, PSRC1

Column: oncotarget-07-74120-s005.xlsx-Sheet1-Unnamed_34; oncotarget-07-74120-s006.xlsx-Sheet1-32_1
Caption: 4 modules were significant to morula/blastocyst (Figure 2B, Supplementary Figure S1 and Supplementary Table S3-**S4**)
Genes (25): BAZ2B, QPRT, TENM2, CASC3, SLC25A20, LGALS2, XRN2, G0S2, RAB37, SMARCA4, STX3, CHD6, CTR9, DPM2, PASK, EMC2, SAFB2, RAB11FIP2, PRR13, GNE, ROCK1, PRPF40A, PABPC1, CDC123, F5

Column: oncotarget-07-74120-s005.xlsx-Sheet1-Unnamed_35; oncotarget-07-74120-s006.xlsx-Sheet1-33_1; oncotarget-07-74120-s006.xlsx-Stage-Specific-Unnamed_5
Caption: 4 modules were significant to morula/blastocyst (Figure 2B, Supplementary Figure S1 and Supplementary Table S3-**S4**)
Genes (20): CAMSAP1, DIP2B, TRAPPC6B, SYVN1, P2RY2, CHPF2, VPS29, UBR2, DLK2, RALGAPB, SLC15A4, ALDH18A1, RRM1, TEX10, CNOT2, BAZ1B, KIF4A, TXNDC15, UBC, STOML2

Column: oncotarget-07-74120-s005.xlsx-Sheet1-Unnamed_36; oncotarget-07-74120-s006.xlsx-Sheet1-34_1; oncotarget-07-74120-s006.xlsx-Stage-Specific-Unnamed_37
Caption: 4 modules were significant to morula/blastocyst (Figure 2B, Supplementary Figure S1 and Supplementary Table S3-**S4**)
Genes (14): RBP1, KCNE2, ST3GAL4, FST, CXCL11, TPM2, S100A13, B4GALNT1, GSTA3, INHA, GPX7, IHH, CHST8, INSL3

Column: oncotarget-07-74120-s005.xlsx-Sheet1-Unnamed_37; oncotarget-07-74120-s006.xlsx-Sheet1-35_1; oncotarget-07-74120-s006.xlsx-Stage-Specific-Unnamed_41
Caption: 4 modules were significant to morula/blastocyst (Figure 2B, Supplementary Figure S1 and Supplementary Table S3-**S4**)
Genes (20): GGA3, GON4L, PTPN9, PSMC4, SNX3, SBNO2, TCERG1, PIK3CA, DNAJC4, JPH1, ITGA8, MAP9, TNRC6A, ZNF106, DRC11, ILF3, ELAVL4, CRIP2, MDH2, DDX17

Column: oncotarget-07-74120-s005.xlsx-Sheet1-Unnamed_38; oncotarget-07-74120-s006.xlsx-Sheet1-36_1; oncotarget-07-74120-s006.xlsx-Stage-Specific-Unnamed_9
Caption: 4 modules were significant to morula/blastocyst (Figure 2B, Supplementary Figure S1 and Supplementary Table S3-**S4**)
Genes (19): LTF, AREG, MSLN, S100A11, HSD17B13, CFB, SLC6A14, TSPAN1, MALL, VNN2, ACSM3, NTS, CYP27A1, AZGP1, CFI, CES1, ZFY, AGR2, SPTSSB

Column: oncotarget-07-74120-s002.xlsx-Oocyte-LOC506032
Caption: in Figure 1A and 1B. The greatest activation wave was found at 8-cell stage (**Supplementary Table S1**)
Genes (1553): SP2, TXNDC11, VPS72, ADCY7, WDR17, MOSPD3, CEP104, RGS9, MASP1, PDC, S1PR2, RARS2, SEMA5A, TP73, ADD1, HPX, DAZAP2, CBR3, GNAS, DCT, TBC1D4, DYRK1B, TNFRSF1B, GLE1, CBY1, FAM13A, POU2AF1, PPP4R2, VAV2, PARP11, AFDN, ADA2, EDEM3, PRKACA, STON1, NR2E3, AHDC1, PTPRE, CD96, MTMR1, ARAP2, TRDMT1, DNAH9, ZHX2, PDXDC1, TMED4, TMEM63B, CTNNAL1, HTATIP2, CST6, DUSP7, CCNY, SOSTDC1, FECH, DOCK9, TAF9B, C8G, PDCD5, ADCK1, HERPUD2, GNA11, MGAT4B, DPP3, CEP290, APEX2, RBM38, RBL2, LRFN3, NKIRAS2, BEX3, STK33, LRRN1, MLXIPL, MGST3, MCM9, AMN1, NCAN, RGSL1, HDAC3, DAPL1, DUSP12, MUC13, TMEM50B, SLC5A9, MIP, ADGRB3, ZMPSTE24, CCNO, QTMAN, ECE1, CYBRD1, NLRP6, AFM, FGF2, TADA2A, UBE2D4, COPZ2, FERMT3, JAGN1, HERC4, RPS6KC1, BCL10, CHPF2, FAM114A1, PSTPIP2, KLF2, HAUS8, AKIP1, MRPS35, TAF12, EVC, ESPL1, ENO4, EPHX1, TROAP, PXMP4, RNF13, PPARD, OIT3, CCDC14, PGGT1B, ATF5, GATA4, WDR70, SLC7A6OS, NTRK1, SUN2, MKNK1, RBP1, SDCBP, TAT, UCK1, NDRG3, SMIM7, HPRT1, SLC25A48, CCZ1, ASB5, NTM, DNAH7, CHRNG, KANK2, DENND6A, MCAM, FPGT, MNAT1, IFT43, AKAP13, FSCN2, MYOZ1, HAPLN3, WIPF3, KATNIP, FGF11, LIPF, SMAD5, MEST, SV2A, SAA4, SWT1, MYO5C, IGSF1, HOOK1, SEMA3B, EIF2A, ITPA, MFAP2, SGIP1, GPR61, SLC31A2, NIBAN1, CENPV, KDM1B, WDR20, CMKLR2, UGDH, ZNF154, SASH3, KIAA0753, ANKRD10, PDLIM5, AAAS, TJAP1, CFAP97, ABHD17A, BCL2L2, FGFR3, FHIP1A, CHRM5, SMURF2, PAN2, MATN1, COQ2, SHC2, HBM, STAC, UBAC2, ANGPTL7, GABRA4, MTBP, SLC34A1, GNLY, SF3A3, CDC42BPB, FGL2, ATP1A3, TMEM216, TTYH1, TACC1, PIGV, LSM7, SH3BP5L, SEC16A, PUS1, ZNF470, CA3, SLC45A1, GNG10, FAM76B, GNAT2, SELENON, CD302, MOCS2, NSMCE3, DPY19L1, GOLGA3, CCNQ, PMP22, CALHM2, RELN, MRPS27, ADM, HOXA5, OCRL, BTK, BCL3, TSPAN3, STMN3, CEP78, MXRA8, GYS2, TBC1D30, RHOU, VPS45, RGR, APOB, PCGF6, NDUFA6, EPB41L2, ANKRA2, COMMD6, AKAP11, SLC25A22, CASTOR1, TAF4, WASHC4, SUCLG2, NPM1, LZTFL1, SAP30L, HOGA1, MYO15B, FAM184A, STRA6, HSD17B4, FST, EXTL1, ORAI3, GHRL, GOLM2, CDCA4, TVP23A, FGD2, MIER1, GPC5, STRIP1, CAPN13, LEMD2, TRAPPC3, ESR1, SETD3, POLR2C, TMEM176A, CBLN4, TYRP1, GNPNAT1, GHRHR, PBX1, ELN, WFDC3, EXOC4, ERCC6L, CSDE1, UPP2, FANCI, PAK6, ATAD2, DYNLT2B, CEP44, P2RX5, DHX30, JMJD1C, ARHGAP12, CERS2, SNAP29, DHX40, CRLS1, RIPOR1, TOX2, L2HGDH, TMC6, PPP1R35, NKG7, HOXB2, HOMER2, HRG, CLDN18, GSK3A, COL12A1, COLQ, NRDC, ZNF706, GLRA1, SLC6A2, SSH1, PLAT, TDRD6, TBC1D15, SNRPF, GPX7, SLC16A3, IFIT5, TULP4, CEPT1, CDH8, FCER1A, RNPS1, PCGF2, GAS6, GEM, MIER2, ZC3HAV1, CALCOCO1, GPT2, YTHDF3, MED21, RETREG3, SGPL1, RNF167, SH3GLB2, EML1, RTN1, CHST9, RECQL5, EIF4E3, NUP160, NEB, SLC46A3, ID3, CALML4, PDE6H, KIR2DL5A, ITCH, ME3, GRID1, FDX1, SOHLH1, NFYB, TCF20, IL10, OAZ2, USO1, TSPAN14, VPS37A, ATP10B, EMID1, ADAMTS5, BRCC3, TMEM168, CCDC171, FGF10, RAB9A, COL4A5, DTWD1, MSX1, CLASP2, OXSM, HELZ, CACNG6, ACCS, CREG1, OGN, LEPR, NQO1, RPH3AL, PSMA5, SLC9D1, LPIN1, SIK2, CCDC43, GRK7, PCGF1, GRHPR, ADHFE1, PLAC1, CDK3, PAXIP1, MYBPHL, RHCG, TACR2, TRABD, ZDHHC1, BAZ1B, VEGFD, TSEN34, CEP76, KCNJ8, FBXO9, TOR3A, FAM120A, PLAA, COG3, SOCS1, ZDHHC22, SESN1, GNB2, NAE1, STX1A, TRPV4, SCN5A, RBMS1, HSPA14, ARNT2, TRMT112, GID8, PRC1, NR5A1, ZNF385B, CPA1, PARP16, RAB35, AASDH, OBSCN, HMMR, TFCP2, NAGLU, AURKB, PNO1, KLHL27, PURA, MTMR2, BMPER, AGTPBP1, RNF130, NNT, KCNRG, PSKH1, MZB1, SELENBP1, UROS, MAP2, TLE5, PLA2G1B, RASGRP1, MISP, KIFC1, PCBP2, TAL1, TOR2A, GPR132, PPP6R2, BAHCC1, WDR72, SYT3, CTSW, CEP112, CMPK1, UNC13B, TMEM181, ITGAE, NUP43, TRIP13, ARL1, ARPC3, LDAF1, CD6, ALDH18A1, KLHL25, TBX2, SERPINA10, NINJ1, NT5E, TMEM100, SLC22A23, NXPH2, SEC23A, BMP1, SLN, TTLL5, MSRB3, EPS8L3, SLC35A5, SMNDC1, LZTS1, CDC45, TRIP12, FBXL6, KCNA4, RNF14, ANGPT4, DYNC2LI1, CRTC2, SF3B1, APOLD1, EXT2, ELAVL1, LSMEM2, TFF2, KNG1, TMEM171, DFFB, PPIH, PYCR1, TBC1D14, NRAP, SEC14L1, SRPX, MAPK8, MMUT, RSL1D1, CFAP52, DDAH1, HPS3, HP1BP3, TSPAN11, BHMT, SFT2D2, ALAS1, PCK1, SLC39A12, DCUN1D5, KPNA7, SLC22A17, SH2D3C, SDC3, GALNT11, CCNYL1, AOAH, MED6, TPD52L2, PTGDS, BRI3BP, CPEB4, NT5C2, EHBP1, SYDE1, NKX2-2, TESC, ODC1, HSPB6, CLYBL, NFIC, CLPX, ARFIP1, GFPT2, AQP1, FGF14, NCR1, CREB3L1, NUP93, CDK2AP2, SIX1, BCL11A, DYSF, PNKP, CMTM4, BANF1, CMTM7, CHUK, SLCO4A1, USP22, MED25, EZH1, RAD17, ACSL3, RHOJ, GPSM1, PALM, CDC20, TEX14, BIRC6, RHAG, IL17A, SKAP2, KBTBD2, MAPKBP1, ZNF705A, EDEM2, PPP1R18, APOBEC4, FLCN, PLPPR2, OXT, ATP13A3, IL13RA1, OSBPL1A, CRELD1, SOD3, ZMYND15, NHSL3, SLC5A2, MAP4K1, CHCHD6, RNASE4, RAB3B, ERG, TMEM134, CCNG2, CDC42BPG, GLS2, RFWD3, TGFBR3, VAMP3, TENT5B, LRIG3, P2RX2, TMEM117, PLXND1, P2RY6, ZDHHC2, TMEM68, PRPSAP2, IGSF11, ELOVL7, MIA2, SLC43A2, CDC26, FAM171B, POLK, RB1, LGMN, SORL1, SLC18A3, TPM2, RPAP2, PAPSS2, CD37, USP19, CELF6, ANGPT2, CABIN1, PIWIL4, FLYWCH2, BCL2L15, TM9SF1, MTMR10, RIC1, PNMA1, PCBP4, PRPH2, VEZF1, MRPS16, NKD2, KIF12, TMBIM4, DYNC1I1, CCDC106, C2CD5, ZNF527, TACC3, RPA1, TBCB, PPP1R13L, DYM, CHRAC1, TRIOBP, UCHL1, ASPN, CCDC88C, OAF, PHAX, TSHR, DDHD2, FLT1, KLC2, POT1, CKS1B, MMP2, NAT14, ZNF236, GUCY2D, NUP88, SMOC2, ADH1C, SYNPO, NUP210, FYRD1, SMARCA1, ARMC2, MED30, ANK3, ASS1, PRLR, SLC49A3, TMEM167B, NMRK2, PDK4, MICAL2, HAGH, LHX3, SLCO4C1, IAH1, LAPTM4A, DDX3X, SRD5A3, TMEM43, LYPD6B, ISG15, THRA, SLC35A2, NPPA, TUBE1, METTL6, PIBF1, GCAT, ADORA2B, SNCA, SPTBN1, NUDT9, BMP5, RCAN1, ADGRL4, MED10, DYDC2, PCBD1, MAN2A1, GSTM1, UBE2I, TOP2B, VPS13B, PLEKHG1, SLC52A2, APTX, SLC25A51, SLC39A13, TMEM145, PDLIM3, KCNIP4, GRM7, EBPL, ADAM15, CD3E, CITED4, PLXNA3, GC, MAP7D2, THOC6, MMP15, ZBTB33, DIP2B, ABTB2, RDH14, USB1, SEC13, KMT2C, TADA3, HTR2A, SLIT3, NR1H2, SNRNP27, NAA30, CCN5, PDCD6, DLK2, LAMC3, PPP2R1B, TAGLN, PRKDC, PCYOX1L, MOSPD2, TRPM3, NPTN, NFYC, PFKFB1, TRAM1, RARA, METTL21A, PAM, PLAUR, TMTC2, PI15, CD5, P4HA3, CACNA1G, TMEM82, BOLL, GRK1, RSAD2, ARSB, PLAGL1, CRABP2, AKAP4, DPYSL4, NHSL1, KIF4A, KCTD5, OCLN, RBPMS, GCH1, COX19, NGDN, CMTR2, ZDHHC5, MYF5, PRSS35, UBE2H, TOMM7, PPP1CB, RNF215, PEX5, NMNAT1, HSF4, TSPAN7, DCDC2B, LSM14B, ATP6V1C1, INTS14, HSPBAP1, ACP6, TPCN2, TRPC5, MMAB, PHF11, A1BG, TINAG, RPS6KL1, RFT1, KRT15, CPXM1, MIMS2, ZNF414, SYT1, SERPINE1, EEPD1, EYA2, CTNNA1, CEP120, COQ7, UTP14A, CHST7, RPL26L1, FASTKD3, BRI3, ABCA4, TMX3, MYH2, PPP4R4, GPALPP1, CLEC4G, PPARGC1A, NOC3L, PLAAT3, DDX59, HPS5, CABP5, SYN1, CSNK1E, TM9SF3, GGH, GPR68, RAB3IP, ORC6, RPAP3, VEGFC, ABI3BP, CENPP, BCL6B, UPF3A, NEO1, GFRA2, MRPL39, SLC17A5, MTHFSD, SIPA1L1, NFATC1, COL10A1, UHRF2, POR, DOK1, POFUT4, SVEP1, GAA, ACYP2, DNMBP, CLSTN1, RCN2, OPTC, CFDP1, EFEMP1, FRZB, PHETA2, PIEZO1, AACS, HAL, KCNE4, CNTROB, ANAPC4, GTF2F2, STIM1, SCAP, BCORL1, ERCC6, ZFP36, TGFBR2, TAOK2, TAB1, ORMDL3, PPP1R1A, MRPS28, PHF2, TMEM9B, CNOT6L, PLXNC1, SH3KBP1, ALDH1A2, DCTN5, MAP1LC3B, KCNK2, ATP6V1B2, LRAT, TMEM87A, YES1, CFAP100, PCOLCE2, CA14, PACSIN2, SLC35G2, G0S2, FADS6, CFHR5, ARG1, RIPK1, CLDN12, RBBP7, LAMP2, FAM120B, FAIM2, PSPC1, REG4, GPR52, INTS9, CAMK1, ZNF606, KHNYN, GPN2, SEMA4B, KIT, FOXP3, KDELR2, SNRPG, ZNF45, SLC2A6, NUDT12, APOA2, MTG1, NUDCD2, NR4A1, SYNE2, ITGB1, ENPP2, PLSCR1, PIM3, BNIP1, OPN1SW, FGFR1, MLF1, BOC, PSMD3, BBOX1, DIP2C, ATF6B, RTTN, CSGALNACT2, ARF5, RAP1GAP, ALDH7A1, SERINC3, CAT, NQO2, PRG4, INPP5F, PDRG1, PAPSS1, ANKRD49, KCNH8, FAM53C, GRIA3, RPGRIP1L, TMEM14C, NRAS, MTERF3, ATG7, PPM1D, RALGAPB, RAX2, ALPK2, MPO, TAB2, PTPN3, NEUROD6, PDE9A, CYP2U1, LALBA, CCDC66, RPS12, SELE, TRAPPC6B, TJP3, VRK1, MTMR6, NEIL1, SNTG2, PNOC, NPM3, MINDY3, CAMSAP1, CCR3, PLA2G6, DIAPH1, GINM1, FGB, DLAT, FBXO36, CC2D2A, ZFAND2A, TPGS2, TMEM39A, DGAT2, CDR2, ANXA10, GATD1, FATE1, ALG13, ABCG4, FLRT2, RPRM, S100A13, CCDC80, ZBTB22, SCD5, MOS, CDCA3, BACE1, SGSM3, RNPC3, ECSCR, TENT4A, TCEA3, UBE2T, GNS, TEX30, BNIPL, QPCT, BCL7B, FNBP1L, FSTL1, MYO1F, ARHGAP30, NUMB, TMEM176B, UBE2L3, HPSE, DVL3, TARBP1, SOCS5, EIF4ENIF1, TXK, SFTPA1, PPP1R15A, TTC32, LIX1L, SEC31B, CLEC6A, ADI1, PHTF1, KERA, CGA, SORT1, PRL, NUMBL, STOML2, TUBGCP5, KLHL33, GUCY1A1, SLC27A5, KCNN2, CTTN, PPIL4, LMTK1, THBS1, PER2, TM2D1, CIAPIN1, IFNGR2, SFI1, CDC50B, OTULINL, RABL2B, ISLR, ABCB10, INTS1, PLCG1, OTUD4, COL27A1, SHH, TRERF1, HOXA9, TEKT1, INSL3, RGS9BP, ABCC3, SERPINB9, SULT1C4, MAP4K3, ATP1B4, PLB1, NEDD1, CKAP4, POLR2J, CAPN7, HSD17B2, NPRL3, SMG7, UPF1, CADM4, B3GALT2, PAWR, EXOC3L1, RAB31, PDCD2L, OSM, TMT1B, GLTP, DPP10, LEP, THBS4, NID2, TMEM35A, CNPY2, GSDMB, PROKR1, GRK2, BAIAP2L2, RGS7, RARRES2, RHBDF2, DES, TM4SF4, LEAP2, TRPM2, AHSA1, MAGI2, CNTN1, DVL2, FBXO25, FCGRT, SUN1, KCNE2, MMD, LAMC1, KATNB1, TRIM10, HOXB7, USP21, COXFA4L2, NOA1, ADAM23, GSTA3, WNT10B, CSN1S1, CSN3, TANC1, IL1R2, PPP5C, PALS1, PACRGL, PBRM1, DAGLA, CEP85, PEX12, PDLIM2, BCAR1, CTDP1, ZCCHC3, HDHD5, HMGB2, PLCH2, TIPARP, SH3TC2, KIF23, RIOK3, PDIA6, IGF1R, SLC5A10, CCDC150, DZIP3, MS4A7, DNAJC27, SLC25A15, HPGD, MRGPRF, CD99L2, SGCB, MRPS34, ETFRF1, FAABTP, SLCO3A1, CIB1, ARID2, B4GALT2, TRAPPC2, RCC1L, GPRIN3, ST7L, COL24A1, RNPEP, ASB3, CST3, DNAJB11, KMT5C, GSTA4, SPAG6, AMDHD1, HECA, PICK1, H2AZ2, SPECC1, UBE2G1, GFI1, POC1B, PALM2AKAP2, SLC67A1, HDAC9, TPI1, DET1, ETNK2, NTRK2, SLC25A23, GTSE1, PRTN3, ACADL, CACNA2D1, RFTN1, CIDEB, E2F8, ERCC4, LIG4, EME1, SPTLC1, PLCB4, PHF13, WNK1, RAPSN, SMN1, INTS12, AIM2, PRR5L, ANK1, DENND4C, CD3D, CAV2, ANAPC1, ALDH3A1, LRRC70, WIPI2, SMYD4, ACAD10, PHF1, FABP4, SLC39A5, ULK2, VPS54, GRSF1, FYN, CLCC1, GRPEL1, NDP, GKN1, RANBP3, RASD1, FGD5, SACM1L, KIAA0586, ADAMTSL2, RSPO1, PTPRN, CHRNA6, ANGEL1, ADAMTS4, PTPRH, VSIG10, REEP4, SCYL3, HYAL3, FASLG, IGF1, ANKRD40, DRC12, ART3, RICTOR, MED23, AHRR, IDUA, PAPPA, DEF6, RHOA, PEG10, SYTL2, KCNQ1, ADIPOR1, NCOA1, CAVIN3, GSDMD, SCCPDH, STT3B, CASP6, WDSUB1, F9, HABP2, IL36A, PROZ, LYRM9, NUS1, BBS5, TP53INP1, TRHR, HOXB4, ITPRID2, GPBP1L1, LRRC17, VPS50, SLC35A1, FAM221A, HIP1R, ATP2C2, IRAK1BP1, ASB15, PLAC9, SF3B4, CIZ1, TTLL1, HAUS4, TAF1A, CHRNA1, CFTR, SLF1, CALHM6, STAG1, ACVRL1, FAM174A, NDUFS1, OLFM1, ALPK3, ANKS4B, REXO2, SPINK1, DPCD, HEY1, PTP4A2, IFI27, SLC8A1, CXCL12, DONSON, ROM1, TAC3, PPFIA3, TPK1, SLC20A2, ZNF572, TAC1, CNNM1, MEF2D, SLX1A, CSF3R, SGO2, ING4, LZTS2, ZBTB49, EHMT2, EIF1, FAM171A1, AGRP, OCSTAMP, CYP4A11, SELPLG, SUPV3L1, NFKB1, ZRSR2, ABCF2, TSHZ1, CNOT7, INHA, RANBP2, LINGO1, RNF145, PLK5, NIBAN2, PDE4D, KRTAP3-1, FBN1, LRRC34, TMC8, ELAPOR1, HAGHL, NOX4, IGF2R, ARHGEF25, ADAM10, CARD14, MVP, PRKRA, TNNT2, PGA5, ATP5PF, UNC93B1, CRYBB1, SAE1, GABRP, ASGR1, ABCG2, GTF2A1, SFTPC, ZNF76, C1GALT1C1, GAB1, GUCY1B1, AOC3, STRBP, HAAO, TLR2, CAB39, B3GALNT2, BICRA, CD79A, PCGF5, CPN1, APH1A, MTFMT, TXNRD3, SLF2, C1QTNF5, HPN, COX7A1, FAM81B, EFEMP2, GLT8D2, NADK2, PDK2, DUT, PSPH, ADGRL1, DBT, SMARCA5, PABPN1, PDIA5, RAB19, EIF4E2, RAB26, PRRG1, CHKA, LDLRAD4, PRDX3, ACTR3B, TTC39C, OTC, IL1R1, SERPINF2, KCNMB2, POLG2, SLC3A2, HSD11B2, COX7A2L, SSH3, ADH4, PABIR2, TMX2, CRKL, SOBP, APOBEC3B, DSE, PMM2, FANCM, M1AP, HERC1, CRHR1, ATAD5, COL21A1, SEC61B, CYP2E1, SMIM10, PALMD, NR2C1, ZNF274, E2F4, COQ10A, IL17D, DUS4L, VTN, DDX25, USP43, SCN4B, VSX1, CLCA2, GNAI1, PUSL1, ALDH1L1, ZP3, ARHGEF3, CARMIL2, SH2B1, ADCY6, ERP44, ZNF451, KLK1, SYK, CD109, SLC22A3, SUPT20H, AKAP3, ABCC6, SNTB1, FBLN5, LDB3, TEX12, KAT2A, RAC3, MBOAT2, NOTCH2, PGF, CHST8, RAB22A, INPP5B, AVPR1A, FAM216A, SYT17, TRAF7, ACAD9, FGFR2, AVP, RPAIN, PIGX, COL6A3, GPR35

Column: oncotarget-07-74120-s002.xlsx-Zygote-Supplementary_Table_S1_Activation_waves_of_early_embryonic_development
Caption: in Figure 1A and 1B. The greatest activation wave was found at 8-cell stage (**Supplementary Table S1**)
Genes (936): PALB2, DPM1, FBXL4, NEDD4, TAMM41, IFT52, SIT1, TMEM120B, SMC3, SERPINB2, RAF1, FRMPD1, SRI, RBPMS2, CMTR1, CRX, PHF6, NTN5, ZRANB2, TBC1D7, ART4, HGF, SREK1IP1, PTPN13, PRR3, APBB1IP, POU1F1, TAF6, KSR1, MS4A18, LAMA4, AZU1, POLDIP3, IRF2BP2, DPH5, PTH, WRAP73, NGF, AKAP9, FDX2, THBS3, KCNK1, GINS3, PDK3, DYNLT1, ITFG2, SEMA4A, GBF1, BTBD10, SIAH2, ZNF503, CAMSAP2, TLK2, FAM117A, PDHB, H1-0, MST1R, CIMIP2B, GTPBP2, AFAP1L2, NGB, EFTUD2, PTPN5, POC5, XTBD1, RAD21, UGT8, RNF114, FYTTD1, ACAN, PSMG1, AANAT, DIO1, DAP, LMNB2, ACTR10, DHX36, PUM2, TMEM185A, MYBPH, ZMYND12, SEMA4F, MLLT11, NFKBIA, PCDH19, SSX2IP, CA2, SYPL1, STK25, MYO10, EIF3L, VDAC1, MCCC1, SOST, PRIMPOL, USP46, CHRND, HMGN4, PITHD1, RBM42, EIF2AK3, KRT23, ORC2, MUSTN1, TRIM3, PIGH, EVA1C, TNFSF8, ASZ1, MRE11, KIAA1549, MED4, POSTN, PPM1A, PDGFRA, ATP6V0A2, PIK3R3, CHCHD7, FZD4, IARS1, KLHL18, TMEM42, NTHL1, KCNJ16, CIAO2B, NEDD4L, STRN3, RHOB, NUDCD1, MRPL15, CELA2A, WDR47, TSFM, GAR1, NSMCE2, HEPHL1, SCLY, C6, ELP4, TANGO6, SSNA1, TGFBRAP1, GDPD1, PHLDB2, TYMS, CNN3, CYB561A3, RABGAP1, TRAFD1, TIMM21, PRMT2, ACACA, STAT3, TCAIM, PPCS, ABCB7, ABHD17C, PLEKHM1, PHLDB1, TRRAP, INO80E, FKBP7, MAEA, CPNE6, POP7, WDR24, ZDHHC7, DPF2, YAF2, RSPRY1, LINGO2, ADCY2, CD55, CSPP1, GSR, GET1, PAN3, SEC23B, NTRK3, SLC68A1, LIPE, TMEM59, WDR44, TLE6, TRIM13, PSMD4, UNKL, CABP2, VIL1, FAM169A, IQGAP1, FAM20A, THOC3, NSG2, ACAD11, SEC63, METTL9, CNGA2, TMEM163, ASPM, ANKRD6, SKIC8, MCUR1, EGF, LTBP2, TNNT3, TNS2, GNB3, NPR3, GDAP1L1, MSH2, BUD13, IFITM10, ZNF462, CDC42SE2, NRIP2, RP2, CDK16, EDC4, SNX13, DCP1A, TMEM52, GABRA2, SRPK1, LPAR5, COX16, CRTAM, CHSY1, FASTKD5, CHRDL1, EIF2AK1, ABCC8, RELT, MSRB2, RNF10, BICC1, HBS1L, MMAA, SIVA1, PGAP2, VWF, EIF2AK4, RWDD3, SLC12A1, DOCK7, PKIG, PJA1, TNRC6B, CPS1, MED14, LPCAT2, PIGF, CDC42SE1, CASP8AP2, DYNC2H1, STAT5A, GFAP, BTBD6, CARMIL1, TMEM150C, LETM1, ANGPTL3, CLASRP, VAPA, CACNG4, GHRH, MEOX2, THOC7, MTPAP, MKLN1, LAMA3, XRCC4, SSU72, MAP3K4, H2AX, ETFA, ENTREP3, ALS2, MRPS10, SMG8, TRIP11, HMGCS1, RAMP1, PIMREG, MKI67, AXIN1, IQCC, PCMTD1, E2F5, SEZ6, CRNKL1, FLT3LG, KCNB2, PIAS1, SIDT2, RASAL2, GJB4, SHCBP1, CALM1, COBLL1, DGKB, ANAPC15, BRD7, CLDN1, MPG, ADGRA3, CD58, PTX3, CRTC3, SLC4A9, RALA, USP54, PRICKLE1, COX6B2, PRPF6, ELOVL4, RBM12B, HSP90B1, SUSD3, PPP1R1B, RELCH, TEX261, HPS4, FANCL, EML3, KAT6A, UBR2, ORC5, NCAPG2, CSK, PRKAR1A, IRF8, KATNA1, PPFIA1, APIP, FAAH, TBCD, CDCA7, MAPKAPK3, TMEM184A, PSD, TNK2, ZBTB16, NCAPG, COG6, LIF, NACAD, ANKS6, ENTR1, RNF7, KRT20, UBR7, NSMCE4A, VPS26C, THRSP, GNAI3, MYSM1, NUP133, SEMA6B, SLC10A2, CRHR2, CLDN16, XKR8, ENY2, SPG11, LRWD1, EPS8, CFAP70, UNG, RBM28, SPRYD7, CYP2B6, SOS2, FBXW7, ROBO1, LANCL1, SULT4A1, MTMR3, TMEM109, MAPRE1, ANKRD28, PRRC2B, COPB1, DDX50, MAP2K1, CPNE7, CNOT3, ZFPM1, PRODH2, NFATC4, ZNF639, HTR2B, TAPT1, FHOD3, REPIN1, PCMT1, STAT4, FMR1, GFI1B, FN3KRP, WDR19, RHOQ, NFIB, GCK, CD1D, SNTB2, BTNL2, TRAF3IP2, SIAE, CSRP2, CDK11B, SLAIN1, GPR155, CANT1, MYD88, GALNT14, SETD9, IPCEF1, SDE2, EPB41L5, PRKAA2, CTDSPL, ELP2, F13A1, PPP1R27, IQGAP2, ADD3, OBI1, RRM1, EMD, TRAF2, MYH10, GCG, VWA8, PGAM5, MSH5, TMPRSS15, CNMD, CHCHD1, APOC2, MRPL43, SLC37A2, DDHD1, NUP214, PRCC, LDB1, DDX55, TYW2, PGD, MAPK14, IKZF3, NPHP4, HOOK2, CDCA8, ENAH, RNF149, KCNQ3, BIRC5, PHF3, TMEM138, TNFSF10, ZNF7, TNMD, TLN1, PCNA, RCHY1, CAPN10, ANKRD31, LRG1, BPHL, SLC6A11, PPP1R3F, FAM168B, RAB3GAP1, QKI, CYYR1, MUC15, ZMYND11, SAMD1, CSTF2, RILPL2, UHRF1, TTC5, TDRKH, CACNA1D, GNPDA2, RHOF, DNAJC17, NCOR2, MYH8, PRR14, RNF126, ARCN1, LNP1, ANGPTL2, DAB2, ILKAP, TMEM150A, HLF, DNAJC18, TTF2, METTL22, RAB15, GMCL1, ALPK1, PKDCC, YBX2, BTN3A3, TFB2M, TMEM222, KLHL5, WDR26, HNRNPH3, RBM6, HIBADH, IFT25, MTERF4, FRRS1, SKA3, COTL1, TIE1, NTAQ1, LLGL2, KDM6B, CHIA, COMP, PKIB, UTP15, ARHGEF15, NSMAF, EVI2B, LAMTOR5, GTPBP4, HIPK2, DOK4, ATG3, COPS8, IL12A, JAM3, CCDC18, MEF2C, VPS37B, KIF21B, TMIGD2, EXOSC3, KCNH1, UGGT2, SPRYD3, RAB40B, ST6GALNAC6, SSBP2, BORA, ASF1B, AP1S2, PTGS1, MTA1, CPSF4, MINK1, GRK3, BAALC, TDRD9, NXPH3, USP25, CDK2AP1, HBP1, PIF1, KLHL36, CST7, RAI14, PRMT1, CROT, CYTL1, DPF1, FURIN, FBF1, ANKLE2, DCK, BBS9, SALL2, TBC1D10A, MUTYH, ANGPT1, AGPAT1, RAP2C, INSIG1, KCTD2, PTPRB, TCF7, CPT1C, TCF4, SFRP1, TEX10, ZFYVE19, CNN1, TCEA1, ME1, RAB11FIP5, ELK1, ZNF592, NAA20, GMPR2, TRADD, EBF1, YPEL3, CA9, DERL1, PASK, KCNN4, PFDN4, OOEP, ITGA2B, GTF3C2, TEX2, SPIRE1, EPO, C2CD2L, METTL3, TPR, PIDD1, HIPK4, APCS, MAPRE3, AP4B1, CIRSR, MEGF10, P2RY2, BGN, POLR1B, MGST2, COG8, FCGBP, RAVER2, ZNF827, MOB1B, CCDC181, IDO1, RFLNB, GRAMD4, RYK, DLX5, KIAA1671, WDR13, GDAP1, COMT, ZNF197, RDX, GTF3C1, BCO1, PNPLA6, DHX35, MED17, IL4, MRPL18, ALOX12B, CHMP5, CCDC3, STX7, PACS1, MAB21L1, PPP4R1, PPIF, NBAS, MTERF1, PRELID3A, S100A7, SLC20A1, CACNA1A, RPE65, TM9SF4, PTPRZ1, UTP18, ALMS1, SRXN1, TOR1A, ZNF341, IFT140, PFN1, SYVN1, GOSR2, ETFDH, PKD2, TJP1, ATP2A2, PLEKHN1, ODAD1, OBSL1, MUS81, PML, CENPI, CLHC1, MAN1C1, LAG3, NME7, HADH, TIPIN, BEST1, PPIP5K1, WASL, PRDM5, MALT1, KRT78, NDUFB6, ORAI1, CDO1, PAG1, DNMT1, CCNB1, SPP2, CDK18, PAK4, ESF1, ACD, PQBP1, STAM, ACSS3, RASL12, NBEAL2, SNRPD3, PIM1, ARHGAP17, WASF1, CEP192, TPPP3, PARL, NRSN1, XRCC1, SLC6A6, POLE2, SHISAL2B, SIMC1, JAG1, APOA4, TFDP1, TAF5, MTHFD1, DENND3, KHDRBS1, DIXDC1, NRIP3, COL5A3, ERCC3, RNF19B, TP53BP2, DCAF5, SCLT1, FAM3B, EXOC5, CA8, CAPN15, PCIF1, CYLC2, POLR2H, PRDM4, NFKBIB, BSCL2, TPX2, SHISA4, DENND4B, RIDA, TREML2, CSNK1G3, LIG1, PRKCE, NFKBIE, DNAL4, PIM2, BARX2, BACE2, TTC17, LPXN, ARHGDIA, SPON1, RBBP4, CCDC127, AMFR, RADIL, KRTCAP3, UBA1, CASZ1, PDE4A, TRIM36, ZNF771, SIN3A, PRXL2A, MAP3K14, MRPL13, CCNB2, CD247, PLEKHF2, PLG, KDM1A, HTR1F, EDN2, PCBP1, NAA35, AREL1, TBCC, CR2, RPIA, RBM45, HMGXB3, TRB, MCM5, RELA, ACTR8, CRYBB2, INTS3, PLK2, KIF5C, RIMS1, SLC51A, TOLLIP, CDK5RAP1, MANSC1, AQP9, FDPS, USP20, TMEM242, MEGF11, SLC15A4, NR0B1, ABHD4, VSNL1, LRRC2, OARD1, SMARCD1, EPSTI1, PPFIBP1, SESN2, CHN2, GID4, KIF24, CFHR3, NXT1, PLK3, BIN2, VPS16, SARDH, CRELD2, MRPL20, AXIN2, PSMD5, YTHDF1, ACOT2, NIPBL, MAGI1, CETN2, PNISR, AMPD2, PDGFRB, CD47, MED15, TXNDC9, PHKB, SLC27A2, ENG, SLC41A2, VCF1, EPAS1, FMNL2, DRAP1, PYGO2, SCAF8, HTR1B, UBC, FDFT1, ZW10, CRK, LSR, TMEM130, FBXL3, CKAP5, TAF10, POMC, FZD3, SLC2A2, IFT38, SOS1, MFSD6, STRAP, RTCA, ATP2B2, CHRNA3, MB, XRCC3, RNFT1, ACTL6A, VTI1A, CPT2, TBXAS1, NSUN7, MRPL38, LMCD1, ALKBH7, GBP5, GTPBP1, CCL21, PTPN21, MPZL3, NUP37, CYP2C19, RIPK4, STK36, ADAM17, EFS, DCAF15, TRIM45, DICER1, SPEG, DHX57, ABHD10, MED20, DLD, CHMP1B, ARPP21, LEPROT, TMEM128, ATRX, ZNF23, SCAF1, SURF4, MRI1, ITPRIPL1, BRWD1, MAP3K3, CXCL13, PCSK4, ROBO2, HCLS1, CXXC1, GPSM3, NCK2, PISD, TRIM37, TTC27, ZSWIM8
